Source: Rummagene, which extracts columns of genes from supplementary tables. Genes are given as human symbols even where the study used another organism, and not in the table's order.

Genes (14): FLT1, ITGB3, PCDH17, FN1, ITGB8, PCDHB7, VEGFC, PCDHA9, PCDH10, PELO, TGFA, TGFBI, NRP2, CXCL8
Column: v1.xml-Table_1-ANGIOGENESIS_ADHESION_MIGRATION_INVASION

Paper: PMC3131479
